Gene lists read by software from the paper's tables and supplementary files (Rummagene). Names were converted to human gene symbols, whatever the organism studied; row order is not kept.

Genes (6): SMARCA4, STK11, KRAS, RB1, MAX, MYC
Column: medicines-06-00038.nxml--Genomic_Alteration
Caption: therapeutic approaches, such as synthetic lethality, have emerged to establish novel therapies for NSCLC (**Table 1**)  Synthetic lethal combination and approaching method in lung cancerprotein kinase C iota (PKCi)PLK1STK33TBK1WT1CDK4GATA2phenforminSMARCA2EGFRPRKDCBRG1CDKN2AHDAC6Aurora AAurora B

Genes (12): GATA2, PLK1, EGFR, CDKN2A, SMARCA2, SMARCA4, TBK1, HDAC6, STK33, WT1, PRKDC, CDK4
Column: medicines-06-00038.nxml--Synthetic_Target

Paper: PMC6473893
